Paper: PMC6436841
Gene lists read by software from the paper's tables and supplementary files (Rummagene). Names were converted to human gene symbols, whatever the organism studied; row order is not kept.

Column: v1.xml-Table_2-Gene
Genes (21): ADAMTS6 BRCA1 CCR3 CFAP299 CLNS1A CYP51A1 GPATCH3 HLA-DRB5 JUP LPAR6 MLC1 NECTIN4 NGFR ORAI2 PANX1 PRPF31 SMPDL3B SPG7 TUBGCP3 VSIR ZSCAN5A

Column: v1.xml-Table_3-Gene
Genes (23): CLASP1 CLCA4 DELE1 DUXA EDDM3B EFCAB7 FAF1 GFM2 H2AX ITGA3 KCMF1 LRPAP1 MYC MYL6B NXT1 RFPL4B RMI2 SLC2A4 SSX2IP TGM5 UNC13A UNC5D WASF3
